Source: Rummagene, which extracts columns of genes from supplementary tables. Genes are given as human symbols even where the study used another organism, and not in the table's order.

Genes (22): ATM, BRCA1, BRCA2, CFTR, CHEK2, DSC2, DSP, KCNE1, LDLR, LMNA, MSH2, MSH6, MUTYH, MYBPC3, MYH7, PCSK9, PMS2, RYR1, SCN1A, SCN9A, SDHB, VHL
Column: main.nxml-Table_3-Gene_Symbol; main.nxml-Table_3-HGNC_Gene_ID

Genes (16): BRCA1, BRCA2, CHEK2, DSP, KCNE1, LMNA, MSH2, MSH6, MUTYH, MYBPC3, MYH7, PMS2, SCN1A, SCN9A, SDHB, VHL
Column: main.nxml-Table_4-Disease_Type

Paper: PMC11613846
